Paper: PMC5833558
Gene lists read by software from the paper's tables and supplementary files (Rummagene). Names were converted to human gene symbols, whatever the organism studied; row order is not kept.

Column: 41419_2017_141_MOESM8_ESM.xlsx-SAA1_Deleterious_Hits-GeneName; 41419_2017_141_MOESM8_ESM.xlsx-SAA1_Deleterious_Hits-GeneID
Caption: proliferative cells such as hematopoietic stem and progenitor cells can lead to bone marrow failure2**3**  Supplemental Table 3
Genes (195): JMJD4, TTC21B, EXD2, SPTY2D1, BMP3, NCOR1, GATA5, ITGA3, ZIC4, KIF20A, DNAH2, ST8SIA3, NOTCH2, DCDC2, ZNF335, ELL3, TAF6L, TEKT4, NUB1, ELOVL2, DRD4, ZFHX3, CCN1, HEPACAM2, APBB2, GRIN3A, SERPINF1, AP1S3, HSPG2, R3HCC1, POLR1A, LAMB2, KIDINS220, WDR35, KIF14, NHLRC2, NUCLEOLIN, MSANTD2, PRICKLE2, TTC38, C1orf35, APBA2, KIF20B, KIAA1217, PDLIM5, PLEKHG5, CC2D1B, RPA2, KAZN, BCAN, ABCA12, CDH23, CLASRP, SAMD8, NUDT9, TMEM234, TSPAN8, NPHS1, TREM2, NFASC, P2RY13, P2RX2, KIAA1549, CUBN, TYK2, DLG1, CHRNA6, PEX39, ERICH6, SELENON, AHCY, MOSPD2, SLC16A7, CARMIL2, PRDM5, SCUBE3, PIKFYVE, ZZEF1, LRRC56, KDR, S100A3, SLC1A7, OVCH2, MYH7B, SYNGR3, DICER1, MFNG, ANXA4, KCNK10, HLA-DRB5, CCDC88A, IFT81, KLHL10, OXTR, SLC25A5, KLHL28, PADI3, TMEM223, TPP1, GSTK1, CACHD1, DYNLT2B, SEMA3A, SMG1, FZD4, ELP1, RYR3, DCAKD, PCK2, SLC29A1, USH2A, BCAS3, PDE4B, RGS22, OTOF, SOS2, INTS8, GOLGA3, CPB1, CYTL1, LRP2, DNAH7, SYNE2, GNRHR, NDUFS1, ESYT2, CDON, CCDC22, MOCS2, CLIC5, ZNF862, DHX32, CPZ, CRACR2B, SKIC2, DDX47, CIP2A, DDX56, GALR2, CCDC171, STAB2, SIRT2, NAGLU, PCYT1B, MBOAT2, SH3KBP1, QPCTL, NSUN7, CMSS1, DCAF13, KNDC1, USP47, DNAH9, HMGXB3, AGRN, TCTA, FDXR, KRT79, RNF183, NEIL3, CEP63, GFRA1, ACAA1, TTYH3, HAL, GSN, LECT2, OMA1, RIN1, SEC24D, SMARCB1, CNN2, NKAIN4, PRKCA, TUT7, OR10G3, EXO5, LSG1, ABCC4, PTPRO, MCM8, ZNF623, OR10H5, RTN4RL1, LIMS2, NCOR2, AHNAK, PLXNA2, MEGF8, GIMAP5, COL4A4, CROCC, HLA-DRB1, NSMCE1, MYH6

Column: 41419_2017_141_MOESM8_ESM.xlsx-SAA2_Deleterious_Hits-GeneName
Caption: proliferative cells such as hematopoietic stem and progenitor cells can lead to bone marrow failure2**3**  Supplemental Table 3
Genes (200): KRT8, SLC5A9, HSD3B1, MYH7B, NPSR1, ERN2, SLC29A1, TTF2, ANK1, TGM5, DHX57, VPS13C, HSPG2, ATP2B4, FLNB, PRUNE2, PDGFRA, CHST3, CSTPP1, IRS1, ERBB2, PLCB3, KIF18A, DBH, MRPS34, ATP13A1, ME1, GCNT2, ADGRV1, TRIM45, IQGAP3, OBSCN, CEMIP, WDPCP, SLCO4A1, MAN1B1, PODN, FLNC, DSTYK, ZFP14, LMOD3, BMP2, GFM2, NOTCH2, BCAR3, ACP6, CIT, S100A3, FREM1, XDH, MICU1, LAMC2, VSIR, ADAT1, DOP1B, GALNT8, FAT1, CSMD3, LSR, CPT2, OR4C16, PLEC, AARS2, SIDT1, LMOD2, CEP126, CDAN1, FMOD, USP33, KIF2B, BMP6, PDLIM5, CHTOP, CEP78, OSGIN1, MCEE, HEATR5B, H1-1, ATRN, IMPG2, HIPK2, HPF1, MARF1, AMBP, RYR3, UVSSA, GJA9, PPFIBP1, PDE11A, FILIP1, KRT71, MLXIPL, TTC21A, OR5I1, RPL3L, MFNG, CRTAC1, IQGAP2, CCDC81, OR8D4, TNFRSF13C, MICAL2, RTN4, PDE6A, SAMD9L, CFAP77, HSPA4L, PTPRT, ENPP2, COL2A1, ABCA1, NOP14, ASCC3, LGR4, UNC5B, TSPAN18, RIC8B, CEP290, B3GNT3, SLC25A53, HECW1, DNAH2, SEC23B, CFHR2, ADCY6, SPG7, DDIT4, FAM180A, PCARE, LCP2, POMGNT1, MUC2, BCOR, WDFY4, GEMIN4, BFSP1, CCDC136, ELF1, TENT5A, BET1L, P3H1, LRRN4, NRBP2, GPR142, NDUFS2, TBC1D16, TMC8, SYNM, PES1, OR5L1, DNTT, FEZ1, AGAP6, MST1R, ANK3, ESYT3, CYP4B1, RCC1L, EIF2A, HYAL3, CD1B, ITPR2, LXN, GPR63, NEB, RTP1, PPID, PCCA, MOSPD2, ZNF407, ZNF423, LRRC71, LRMDA, CCDC38, ARMC9, LRIT1, WSCD1, GPR83, KRT74, CAB39L, COL4A2, HOMER2, SLX4IP, INA, SOSTDC1, VARS2, FRAS1, SMPDL3A, BMAL2, UBE4B, GFRA1, GLG1, OR5K2, COX6A2, GSN, GTF2IRD1, OPTC, GSTZ1, EPN2, CABLES2

Column: 41419_2017_141_MOESM8_ESM.xlsx-SAA2_Deleterious_Hits-GeneID
Caption: proliferative cells such as hematopoietic stem and progenitor cells can lead to bone marrow failure2**3**  Supplemental Table 3
Genes (196): SLX4IP, INA, ASCC3, AMBP, PDE6A, VSIR, AGAP6, RTN4, PDLIM5, DDIT4, BMP2, CDAN1, KIF2B, CFAP77, OR8D4, ERBB2, MLXIPL, CHTOP, MARF1, H1-1, MUC2, PODN, DBH, PPFIBP1, CSMD3, PDGFRA, TMC8, ADCY6, CPT2, IRS1, ABCA1, USP33, FILIP1, SEC23B, IMPG2, SPG7, KRT71, SLCO4A1, TBC1D16, RTP1, FLNB, PRUNE2, LGR4, S100A3, FREM1, RIC8B, PPID, SLC5A9, LSR, OSGIN1, TGM5, HECW1, COL2A1, ANK3, ADAT1, CSTPP1, CIT, KIF18A, PLCB3, CEP126, RYR3, MAN1B1, FLNC, GALNT8, CFHR2, FMOD, OR5I1, FAM180A, HOMER2, MYH7B, KRT74, PCCA, TTC21A, COL4A2, GSTZ1, ACP6, SOSTDC1, TSPAN18, SIDT1, UBE4B, EIF2A, CYP4B1, BFSP1, GSN, ME1, CEP290, LMOD2, COX6A2, GPR142, UVSSA, RPL3L, VARS2, LRIT1, UNC5B, WSCD1, PDE11A, OPTC, ADGRV1, MCEE, BMP6, NOP14, HSD3B1, ENPP2, PLEC, MICAL2, FRAS1, TRIM45, EPN2, SMPDL3A, PCARE, CEMIP, LXN, TTF2, OR5K2, BMAL2, GEMIN4, LCP2, PES1, FEZ1, POMGNT1, MOSPD2, MST1R, ATP2B4, DSTYK, LMOD3, HYAL3, ZNF407, LAMC2, PTPRT, ZFP14, AARS2, GCNT2, MICU1, CEP78, BET1L, NEB, ERN2, SYNM, GPR83, P3H1, TENT5A, ATP13A1, CD1B, LRMDA, GJA9, NOTCH2, DNTT, WDPCP, TNFRSF13C, DNAH2, ELF1, CHST3, GFRA1, GTF2IRD1, CCDC38, CAB39L, DHX57, ZNF423, SAMD9L, HEATR5B, HPF1, IQGAP3, GPR63, KRT8, OBSCN, ANK1, HSPA4L, B3GNT3, NRBP2, CCDC81, MFNG, ARMC9, GFM2, SLC29A1, VPS13C, LRRC71, LRRN4, WDFY4, HIPK2, ATRN, ESYT3, IQGAP2, NDUFS2, DOP1B, HSPG2, ITPR2, CCDC136, MRPS34, FAT1, NPSR1, CABLES2, CRTAC1, XDH, BCOR, BCAR3, GLG1

Column: 41419_2017_141_MOESM8_ESM.xlsx-SAA3_Deleterious_Hits-GeneName
Caption: proliferative cells such as hematopoietic stem and progenitor cells can lead to bone marrow failure2**3**  Supplemental Table 3
Genes (164): RTN4RL1, PIF1, ABHD12, KREMEN1, TRMT44, RRP7A, ARFGEF3, DDOST, NOTCH2, KRT18, PAFAH2, TRIM29, GAL3ST4, PRIMPOL, GBA2, EAF2, PCSK1, DYNC2H1, OPLAH, ETV4, ITGA6, MAD1L1, CCDC50, OR51S1, PXDN, MUC6, ERCC4, UNC5B, ANK1, ARL6IP1, TG, SLC8A3, ADAMTS6, CCNDBP1, HENMT1, TAS2R40, EXOC3, FOXD4L1, AKAP13, MPDZ, TMCO4, SNX25, MPHOSPH6, TEP1, BOD1L1, COLGALT2, SDCBP2, REC8, KRT35, RNF213, PFDN6, CD109, PIGT, PTPRG, CINP, ZDHHC5, ADAMTSL1, SMC2, ARHGAP11A, MTUS1, DSTYK, PDZRN4, ALG12, DRC7, XYLT1, CCDC59, PPOX, PCK1, EPRS1, SLC25A23, CDH2, CNDP1, CPXM2, MSH6, LHX4, ACADM, LAMA2, INSC, NEIL2, RIPOR2, LPA, ST8SIA6, DNAH1, SNTB2, SPATA16, CDON, ASB16, ZC3H12B, HSPG2, MTAP, LAMA1, SLC47A1, RNF40, PPP4R3B, TFEC, ASPM, TET3, AKAP6, ESYT2, HEY1, MYOF, ABCA4, ATP4A, ABCC12, ZMAT5, CCNJL, LRBA, VSIG8, KCNJ16, PHACTR3, MYADML2, LGR4, LZTS2, ADAMTS14, LARP4, NSL1, GBP1, MMRN1, TNIK, GASK1A, YLPM1, CACNA2D4, RELN, TBC1D5, BECN1, NPC1, UBXN6, ADIPOQ, KNDC1, NUMA1, POR, OSGIN2, GALNT2, CWC22, DCP1B, POLD3, HNRNPH3, PRMT9, PEAK1, ARSJ, TECPR2, NID2, MTFMT, TRERF1, OLFML2B, BRCA2, CRYZL1, S100G, MNS1, TMEM51, TSNAXIP1, ARAP3, TJAP1, MBP, PRDM5, FSTL5, TAP1, CDC42BPG, PLA2G12A, TYK2, TRAFD1, CTNNA1, CTBP2, HSPA4

Column: 41419_2017_141_MOESM8_ESM.xlsx-SAA3_Deleterious_Hits-GeneID
Caption: proliferative cells such as hematopoietic stem and progenitor cells can lead to bone marrow failure2**3**  Supplemental Table 3
Genes (165): MAD1L1, MSH6, ZMAT5, HSPA4, MTFMT, CCNDBP1, CACNA2D4, ITGA6, CDC42BPG, ADIPOQ, ABCA4, HNRNPH3, TET3, KREMEN1, ALG12, TAS2R40, GAL3ST4, HENMT1, TBC1D5, EPRS1, CPXM2, NOTCH2, NEIL2, MPHOSPH6, PRDM5, LPA, TRAFD1, MYOF, XYLT1, CINP, HSPG2, TRIM29, CTBP2, PIF1, NUMA1, ERCC4, TYK2, DNAH1, MTUS1, MPDZ, PCK1, RNF40, GALNT2, EXOC3, ADAMTSL1, CDON, RNF213, DYNC2H1, OPLAH, KRT18, TEP1, CTNNA1, TAP1, SPATA16, ATP4A, PHACTR3, PEAK1, GPAT3, ADAMTS6, PIGT, PAFAH2, POR, PXDN, OSGIN2, TRERF1, MNS1, TFEC, BRCA2, PTPRG, CNDP1, BECN1, ABHD12, TMCO4, RTN4RL1, ARSJ, ANK1, LAMA2, CCDC59, FSTL5, SNX25, PPOX, TECPR2, AKAP13, TRMT44, MTAP, ZC3H12B, KRT35, FOXD4L1, SMC2, YLPM1, SLC47A1, HEY1, NSL1, LAMA1, SDCBP2, RIPOR2, CRYZL1, BOD1L1, ARAP3, PFDN6, CWC22, PLA2G12A, DCP1B, TMEM51, SNTB2, ST8SIA6, ADAMTS14, SLC25A23, PDZRN4, S100G, REC8, ZDHHC5, KNDC1, LGR4, DRC7, OLFML2B, LARP4, GBA2, RRP7A, RELN, POLD3, MUC6, TJAP1, ACADM, CCNJL, ESYT2, GBP1, ARFGEF3, DDOST, ETV4, PRMT9, CD109, PCSK1, VSIG8, UBXN6, ARL6IP1, OR51S1, CDH2, ARHGAP11A, KAT14, LHX4, ABCC12, ASB16, COLGALT2, SLC8A3, TG, GASK1A, UNC5B, LRBA, CCDC50, MMRN1, NID2, MBP, PRIMPOL, KCNJ16, ASPM, MYADML2, NPC1, INSC, EAF2, DSTYK, AKAP6, TNIK, LZTS2, TSNAXIP1
